Paper: PMC8351604
Source: Rummagene, which extracts columns of genes from supplementary tables. Genes are given as human symbols even where the study used another organism, and not in the table's order.

Column: oncotarget-12-1566-s002.xlsx-Supplementary_Table_11-Unnamed_1
Genes (35): ADGRL4, APOB, CD8A, CFAP251, CHRNB1, CIMIP1, CYFIP1, DRD4, ESRRG, FOXC2, GCM2, HELZ, HEYL, HHIP, HLCS, HORMAD2, HOXD12, HOXD3, KCNE3, KHSRP, MAMSTR, MAP7, NAV1, NT5DC3, PPL, PSKH2, SLC1A2, SMAD3, SNX31, SRSF12, TMEM97, TNFRSF10C, YBX2, ZBTB18, ZFTA
